Paper: PMC12669994
Gene lists read by software from the paper's tables and supplementary files (Rummagene). Names were converted to human gene symbols, whatever the organism studied; row order is not kept.

Column: additional_material_fdaf084.docx-2-Definition
Genes (15): ENTPD1, CD68, CD8A, CD46, CD44, ANPEP, CD53, CD36, CD70, CD4, CD19, CD6, PECAM1, CD48, MME
